Paper: PMC4960804
Source: Rummagene, which extracts columns of genes from supplementary tables. Genes are given as human symbols even where the study used another organism, and not in the table's order.

Column: 13059_2016_1017_MOESM3_ESM.xls-Supplementary_Dataset_1-Unnamed_1
Genes (422): ABCA7, ACRBP, ACTRT2, ANHX, ANKRD30BL, B3GALT6, C19orf18, CCDC166, CHFR, CLDN17, CLEC14A, COMMD5, DCAF12L2, DLX5, DRD5, DUX4, ERV3-1, FAM47B, FAM47C, FBLL1, FKBP1C, FTMT, FZD2, GPR101, GPR50, H1-7, H2AB2, H2AB3, H2AC16, H2AC25, H2BC14, H2BC26, H2BC9, H3-4, H3C3, H3C7, HMGB2, HNRNPCL1, HOXD12, HRNR, HSPA1A, HSPA1B, HTR1A, IQCF6, KCNA10, KCNA5, KCNG2, KIF2B, KLF14, KPLCE, KRABD5, KRT34, KRTAP1-3, KRTAP1-4, KRTAP10-1, KRTAP10-4, KRTAP10-8, KRTAP11-1, KRTAP12-4, KRTAP19-2, KRTAP2-1, KRTAP2-2, KRTAP2-3, KRTAP2-4, KRTAP20-2, KRTAP20-4, KRTAP4-11, KRTAP4-12, KRTAP4-2, KRTAP4-6, KRTAP4-8, KRTAP5-2, KRTAP5-3, KRTAP5-7, KRTAP6-1, LCE3E, MAGEB5, MAGEC1, MAGEC2, MAPK9, MSGN1, MUC12, MYC, OMP, OR10A5, OR10H1, OR10H2, OR10H3, OR10H4, OR10H5, OR10P1, OR11H1, OR14A2, OR1D5, OR1F1, OR1L4, OR1L6, OR2A1, OR2G6, OR2T12, OR2T2, OR2T27, OR2T29, OR2T3, OR2T33, OR2T34, OR2T35, OR2T4, OR2T6, OR2T7, OR3A2, OR3A3, OR4D1, OR4K14, OR4K17, OR4N4, OR4X1, OR51B4, OR51B5, OR51B6, OR51V1, OR52I2, OR56A3, OR5A1, OR5B12, OR5B21, OR5C1, OR6B3, OR6F1, OR6N1, OR6Q1, OR7E24, OR9G1, PCDH8, PCDHB1, PCDHB10, PCDHB11, PCDHB12, PCDHB13, PCDHB14, PCDHB15, PCDHB2, PCDHB3, PCDHB5, PCDHB6, PCDHB8, PGLS, PMF1, PMF1-BGLAP, POU3F4, POU4F3, PPIAL4D, PPIAL4G, PRAMEF9, PRLHR, PRMT6, PRR20A, PRR20B, PRR20C, PRR20E, RNF113A, RPL10L, RTP3, RXFP3, S100A3, SLC18A3, SLC25A2, SLC25A5, SLC32A1, SLC35G5, SOX14, SPACA5B, SPANXA2, SPANXB1, SPANXD, SSR4, SSTR4, TBC1D28, TBC1D3F, TEX13A, TMEM89, TTC34, TUBA1B, USP17L10, USP17L11, USP17L12, USP17L13, USP17L15, USP17L17, USP17L18, USP17L19, USP17L20, USP17L21, USP17L22, USP17L23, USP17L24, USP17L25, USP17L26, USP17L27, USP17L28, USP17L29, USP17L30, USP17L5, VCX, ZFP1, ZFP14, ZFP2, ZFP28, ZFP3, ZFP30, ZFP37, ZFP69, ZFP69B, ZFP82, ZFP90, ZKSCAN5, ZNF10, ZNF101, ZNF107, ZNF117, ZNF12, ZNF121, ZNF124, ZNF132, ZNF134, ZNF135, ZNF136, ZNF14, ZNF140, ZNF141, ZNF16, ZNF174, ZNF177, ZNF180, ZNF181, ZNF182, ZNF184, ZNF189, ZNF195, ZNF200, ZNF208, ZNF222, ZNF229, ZNF23, ZNF230, ZNF232, ZNF234, ZNF251, ZNF253, ZNF257, ZNF26, ZNF260, ZNF266, ZNF267, ZNF268, ZNF274, ZNF28, ZNF283, ZNF286A, ZNF287, ZNF3, ZNF300, ZNF32, ZNF320, ZNF322, ZNF329, ZNF333, ZNF345, ZNF350, ZNF354A, ZNF354B, ZNF354C, ZNF37A, ZNF382, ZNF383, ZNF397, ZNF416, ZNF420, ZNF426, ZNF429, ZNF43, ZNF432, ZNF433, ZNF436, ZNF439, ZNF44, ZNF440, ZNF441, ZNF442, ZNF443, ZNF454, ZNF461, ZNF468, ZNF470, ZNF471, ZNF479, ZNF480, ZNF483, ZNF484, ZNF485, ZNF486, ZNF491, ZNF492, ZNF493, ZNF501, ZNF502, ZNF506, ZNF510, ZNF514, ZNF527, ZNF528, ZNF529, ZNF534, ZNF540, ZNF544, ZNF549, ZNF550, ZNF554, ZNF555, ZNF557, ZNF558, ZNF559, ZNF560, ZNF561, ZNF563, ZNF564, ZNF566, ZNF567, ZNF568, ZNF569, ZNF570, ZNF571, ZNF572, ZNF573, ZNF577, ZNF578, ZNF582, ZNF583, ZNF585A, ZNF585B, ZNF594, ZNF595, ZNF596, ZNF599, ZNF600, ZNF605, ZNF606, ZNF610, ZNF613, ZNF615, ZNF616, ZNF623, ZNF624, ZNF625, ZNF626, ZNF649, ZNF66, ZNF665, ZNF667, ZNF669, ZNF670, ZNF676, ZNF677, ZNF678, ZNF679, ZNF681, ZNF682, ZNF69, ZNF695, ZNF699, ZNF7, ZNF700, ZNF701, ZNF708, ZNF709, ZNF716, ZNF717, ZNF721, ZNF724, ZNF727, ZNF729, ZNF732, ZNF736, ZNF737, ZNF738, ZNF75A, ZNF763, ZNF765, ZNF77, ZNF772, ZNF773, ZNF780B, ZNF790, ZNF791, ZNF792, ZNF793, ZNF799, ZNF808, ZNF814, ZNF829, ZNF836, ZNF84, ZNF841, ZNF844, ZNF845, ZNF846, ZNF850, ZNF860, ZNF878, ZNF879, ZNF880, ZNF891, ZNF90, ZNF91, ZNF93, ZNF98, ZSCAN1, ZSCAN18, ZSCAN20, ZSCAN29, ZSCAN30, ZSCAN32

Column: 13059_2016_1017_MOESM3_ESM.xls-Supplementary_Dataset_2-Unnamed_1
Genes (372): ANHX, ANKRD30BL, APCS, APLNR, CD1E, CLDN17, CMA1, CRNN, CRYGC, CST11, DCAF12L2, DEFB121, FAM47A, FAM47C, FKBP1C, FRG2B, FRG2C, FTHL17, FTMT, GARIN6, GH1, GOLGA6L6, GPR119, GPR15, H2AC25, H2AP, H2BC13, H2BC26, HMGB2, HNRNPCL1, HTR1F, IFNA17, KCNA10, KCNA4, KCNV1, KIF2B, KIR3DL2, KLF14, KRTAP1-1, KRTAP10-7, KRTAP11-1, KRTAP13-1, KRTAP13-2, KRTAP13-3, KRTAP13-4, KRTAP19-2, KRTAP19-4, KRTAP19-7, KRTAP20-1, KRTAP20-3, KRTAP21-3, KRTAP26-1, KRTAP4-3, KRTAP5-7, KRTAP6-1, KRTAP6-3, LCE1D, LCE2D, LCE3A, LCE3D, LCE6A, LELP1, LOC102724971, LPA, LRRC10, MAGEB18, MAGEB5, MAGEB6, MAGEC2, MBD3L2, MBD3L5, MOS, MRGPRX1, MS4A7, MT1HL1, MYC, NDN, NLRP13, OR10A4, OR10A5, OR10A7, OR10G3, OR10G9, OR10H1, OR10H2, OR10H4, OR10J5, OR10K1, OR10R2, OR10T2, OR10V1, OR10W1, OR10X1, OR11H1, OR11H12, OR11L1, OR12D2, OR12D3, OR13C2, OR13C3, OR13C4, OR13C5, OR13C8, OR13C9, OR13F1, OR13H1, OR14A16, OR1A1, OR1D2, OR1E1, OR1E2, OR1F1, OR1J4, OR1L4, OR1L6, OR1M1, OR1Q1, OR1S1, OR2A5, OR2AG1, OR2AG2, OR2AJ1, OR2D3, OR2G2, OR2G3, OR2G6, OR2J3, OR2L3, OR2L8, OR2M3, OR2M4, OR2M5, OR2M7, OR2T1, OR2T11, OR2T12, OR2T2, OR2T27, OR2T3, OR2T35, OR2T4, OR2T6, OR2T7, OR2V1, OR2W1, OR2Z1, OR3A1, OR4A15, OR4B1, OR4C46, OR4C5, OR4C6, OR4D1, OR4D5, OR4D6, OR4E2, OR4K1, OR4K13, OR4K17, OR4K2, OR4K5, OR4M1, OR4M2, OR4N2, OR4N4, OR4N5, OR4P4, OR4Q3, OR4X2, OR51F2, OR51G2, OR51I2, OR51L1, OR51M1, OR52B2, OR52D1, OR52H1, OR52I1, OR52I2, OR52J3, OR52K1, OR52N2, OR52R1, OR5A1, OR5AP2, OR5AR1, OR5B12, OR5B21, OR5B3, OR5C1, OR5D13, OR5D14, OR5D16, OR5D18, OR5H14, OR5K3, OR5M1, OR5M10, OR5M11, OR5M8, OR5P3, OR5T3, OR5W2, OR6B3, OR6C4, OR6C65, OR6C68, OR6C74, OR6C75, OR6F1, OR6K2, OR6K3, OR6M1, OR6S1, OR6X1, OR6Y1, OR7A10, OR7C2, OR7E24, OR7G1, OR7G2, OR8B4, OR8B8, OR8D4, OR8H2, OR8J3, OR8K5, OR8U3, OR9G1, OR9G4, OR9I1, PCDHB10, PCDHB15, PCDHB2, PCDHB3, PCDHB4, PCDHB5, PCDHB7, PFN3, PIGY, PIP, PLA2G2E, PMF1, PMF1-BGLAP, POM121L12, POTEG, POTEH, POTEM, POU3F4, POU4F3, PPIAL4D, PRAMEF11, PRAMEF4, PRAMEF5, PRAMEF7, PRPS1L1, PRR20A, PRR20C, PRR20D, PRR32, REG1A, REG3G, RNF148, RRAGA, S100A8, SEPTIN4, SERPINA7, SLC25A5, SOFU1, SPANXB1, SPANXC, SPANXN3, SPEM1, SPINK7, SPRR1B, SPRR4, SRSF1, STH, TAAR1, TAAR8, TAF7, TAS2R16, TAS2R30, TAS2R39, TEX47, TNP1, TTC34, TUBA1B, UBE2NL, USP17L10, USP17L11, USP17L12, USP17L13, USP17L15, USP17L17, USP17L18, USP17L19, USP17L20, USP17L21, USP17L22, USP17L23, USP17L25, USP17L26, USP17L27, USP17L28, USP17L29, USP17L30, USP17L5, VCX2, VCX3A, VN1R1, VN1R4, WFDC12, ZBTB18, ZFP28, ZFP37, ZFP69B, ZNF12, ZNF121, ZNF132, ZNF14, ZNF140, ZNF141, ZNF180, ZNF189, ZNF253, ZNF260, ZNF268, ZNF274, ZNF300, ZNF329, ZNF345, ZNF354C, ZNF37A, ZNF416, ZNF426, ZNF441, ZNF454, ZNF470, ZNF471, ZNF502, ZNF527, ZNF558, ZNF559, ZNF564, ZNF567, ZNF569, ZNF570, ZNF583, ZNF585A, ZNF594, ZNF595, ZNF605, ZNF606, ZNF616, ZNF626, ZNF69, ZNF699, ZNF708, ZNF717, ZNF721, ZNF737, ZNF75A, ZNF772, ZNF790, ZNF792, ZNF84, ZNF844, ZNF850, ZNF891, ZNF91, ZNF93
